Source: Rummagene, which extracts columns of genes from supplementary tables. Genes are given as human symbols even where the study used another organism, and not in the table's order.

Genes (1062): A1CF, A2ML1, ABAT, ABCA12, ABCA13, ABCA9, ABCC8, ABHD2, ABLIM3, ACACB, ACADSB, ACBD7, ACKR2, ACOT4, ACOX2, ACSF2, ACSM3, ACSS3, ACTG2, ADAM20, ADAM21, ADAM33, ADAMTS15, ADAMTS3, ADCY1, ADCY5, ADD2, ADGRB2, ADGRD1, ADGRG1, ADGRV1, ADIRF, ADRA2A, ADRB2, ADTRP, AFF3, AGBL4, AGR2, AGR3, AGTR1, AIF1L, AKR1B15, AKR1C3, AKR1E2, AKR7A3, ALDH1A3, ALDH8A1, AMPH, AMZ1, ANK1, ANKRD30A, ANKRD30B, ANO5, ANP32E, ANXA3, ANXA8, ANXA8L1, ANXA9, APBB2, APOBEC3B, APP, AQP3, AQP5, AR, AREG, ARHGEF4, ARSG, ART3, ASIC3, ASPHD1, ASPN, ASTN2, ATAD3C, ATL2, ATP11A, ATP13A5, ATP6V1C2, ATP8A2, ATRNL1, B3GNT5, B3GNT7, B4GALT6, BACE2, BAIAP3, BCAM, BCAS1, BCL11A, BCL2, BCL2L14, BEAN1, BEX1, BHLHE40, BLACAT1, BMAL2, BMERB1, BMPR1B, BNC1, BSN, BTG2, BTG3, C14orf132, C1QTNF3, C1QTNF7, C1orf21, C1orf226, C21orf91, C22orf23, C3orf52, C4A, C4B, C5AR2, C5orf46, C8orf34, CA12, CA2, CACHD1, CACNA1D, CACNA1F, CACNA1G, CACNA1H, CACNG4, CACNG8, CADM2, CADPS, CALB2, CAMK2B, CAPN13, CAPN6, CAPN8, CAPN9, CASC3, CASKIN1, CATSPERB, CBFA2T3, CCDC125, CCDC170, CCDC40, CCDC74A, CCDC74B, CCL18, CCN5, CCNE1, CD109, CD177, CD300E, CD82, CDC123, CDC20, CDC42EP1, CDC6, CDCA2, CDCA7, CDH13, CDH3, CDK12, CDK18, CDK6, CDKN2A, CDKN2B, CEACAM5, CEACAM6, CECR2, CELF4, CELF6, CELSR1, CELSR3, CENPW, CES4A, CFAP43, CFAP46, CFAP47, CFAP57, CFAP70, CGAS, CHAD, CHI3L1, CHI3L2, CHODL, CHRD, CHRM3, CHST3, CHST6, CHST9, CIB2, CISD3, CISH, CLCN4, CLDN1, CLDN23, CLDN4, CLDN8, CLEC10A, CLEC3A, CLIC6, CLSTN2, CMAS, CMBL, CNTN3, COBL, COL11A2, COL22A1, COL25A1, COL27A1, COL2A1, COL9A3, COLGALT2, COLQ, CORO6, COX6C, CPA3, CPA4, CPAMD8, CPB1, CPE, CPLX1, CRAT, CRIP1, CRISPLD1, CRYAB, CSMD3, CSTB, CTNND2, CTPS2, CTSV, CTTNBP2, CUEDC1, CWC25, CX3CL1, CXADR, CXCL14, CXCL16, CXXC5, CYB5A, CYB5R2, CYP19A1, CYP21A2, CYP27A1, CYP27C1, CYP2J2, CYP39A1, CYP4B1, CYP4F8, CYP4X1, CYP4Z1, CYP8B1, DACH1, DCDC1, DCHS2, DCPH1, DEGS2, DEMA1, DEPTOR, DGAT2, DHRS2, DIO2, DIPK2A, DLEU7, DLG5, DLGAP1, DNAAF1, DNAAF3, DNAH11, DNAH2, DNAJC12, DNAJC18, DNAJC6, DNALI1, DOC2A, DOC2B, DOK7, DPH6, DRC3, DSC2, DSC3, DSG2, DSG3, DSP, DUSP1, DUSP4, EBF4, ECHDC1, ECHDC3, EDARADD, EDN1, EEF1A2, EFCAB11, EFCAB12, EFCAB6, EFCC1, EFNA5, EGFR, EGR1, EGR3, ELAPOR1, ELF5, ELOVL2, EMX1, EN1, ENPP1, EPHA3, EPHB1, EPHB3, EPN3, ERBB2, ERBB4, EREG, ESR1, EVL, EXTL1, F13A1, F7, FABP5, FAM124A, FAM135B, FAM171A1, FAM171B, FAM184A, FAM184B, FAM234B, FAM237B, FAM47E, FAXC, FBN2, FBN3, FBP1, FBXL20, FBXL7, FBXO15, FBXO27, FBXO32, FDCSP, FER1L5, FERMT1, FGB, FGD3, FGFR1, FGFR4, FGG, FIBCD1, FIGN, FOSB, FOXA1, FOXC1, FOXL1, FOXQ1, FRMD3, FRMD4A, FRMPD2, FRMPD3, FRS2, FSCN1, FSIP1, FSTL4, FZD7, FZD8, GABBR2, GABRB2, GABRE, GABRP, GADD45B, GALNT10, GALNT12, GALNT13, GALNT15, GALNT16, GALNT3, GALNT6, GAMT, GATA2, GATA3, GCNT2, GDF15, GFOD1, GFRA1, GHR, GLDN, GLIPR2, GLRA3, GNAI1, GPAT3, GPC3, GPR161, GPR26, GPR37, GPR63, GPRC5A, GPRC5B, GPRC5C, GPRIN2, GPX7, GRB7, GREB1, GREB1L, GREM2, GRIK3, GRIN1, GRIN2A, GRIN2B, GRM4, GRM6, GRPR, GSDMB, GSDMC, GSTP1, H1-1, HACD1, HAPLN3, HCAR1, HDC, HGD, HID1, HMCN2, HMGA1, HMGCS2, HORMAD1, HOXB2, HOXB3, HOXB4, HOXB5, HOXB6, HOXC4, HOXC5, HOXC6, HOXC8, HOXC9, HOXD3, HOXD8, HOXD9, HPGDS, HPX, HR, HSPA14, HSPA2, HSPB8, HUNK, ID4, IER3, IGDCC3, IGF2BP2, IGF2BP3, IGFBP4, IGFBP5, IGSF1, IL17RE, IL20, IL27RA, IL33R, IL34, IL6ST, IMPA2, INPP4B, INPP5J, INSYN1, IQCJ-SCHIP1, IRF6, IRS1, IRX5, ITGA6, ITGB4, ITGB8, ITIH6, ITPK1, ITPRID1, IYD, JPH2, JRKL, KANK4, KCNC2, KCNE4, KCNH1, KCNJ11, KCNJ3, KCNK15, KCNK5, KCNK6, KCNMA1, KCNN4, KCNQ4, KCTD14, KDM4B, KHDC1, KHDRBS3, KIAA0825, KIAA1549L, KIF12, KIF9, KIFC3, KIT, KITLG, KLF5, KLHDC7A, KLK5, KLK7, KLRC1, KRT14, KRT16, KRT23, KRT5, KRT6B, KRT7, KRT81, KRTCAP3, L1CAM, L3MBTL4, LAMB3, LAMC2, LAMP3, LANCL2, LANCL3, LARGE1, LARGE2, LASP1, LBR, LCN2, LETM2, LGALSL, LGR5, LILRB5, LIN7A, LIPG, LMO3, LMX1B, LOC112694756, LONRF2, LPIN1, LPL, LRATD2, LRGUK, LRRC17, LRRC49, LRRC8B, LRRC8C, LRRN4CL, LUZP2, LY6D, LYN, LYNX1, LYPD3, LYPD5, LYPD6, LZTS3, MAB21L1, MAGED2, MAGI2, MANSC1, MAP2, MAP3K21, MAPT, MCCC1, MCCC2, MCTP2, MED1, MED24, MEIS3, MELK, MELTF, MET, METTL8, MFGE8, MGAM2, MGAT4C, MGLL, MGST1, MICALL1, MIEN1, MISP, MISP3, MKX, MLPH, MMP17, MMP7, MMRN1, MNMIP1, MOB3B, MOCOS, MORN3, MPP2, MPP7, MPV17L, MPZL2, MROH6, MRPL27, MRPL45, MRPS17, MRPS30, MS4A2, MSI2, MSL1, MSLN, MSX2, MUC15, MUC16, MYB, MYH2, MYLK4, MYO15B, MYRIP, NAGS, NALF1, NAT1, NAV3, NBEA, NBPF4, NBPF6, NCAM2, NCCRP1, NCMAP, NDNF, NDRG2, NECTIN4, NEGR1, NEK10, NEK8, NES, NEUROD2, NFIB, NHERF1, NKAIN1, NKD2, NME3, NOS1AP, NOVA1, NOXRED1, NPAS2, NPDC1, NPR3, NR1D1, NR2E3, NR2F1, NR4A1, NR4A3, NRCAM, NRK, NRXN3, NTN4, NUDT8, NWD1, NXNL2, NXPH3, OAZ3, OGN, OMD, OPLAH, OR13G1, OR2A7, ORMDL3, OSR2, OVGP1, PADI2, PAK3, PALM, PAN2, PAPSS1, PARM1, PCDH10, PCDH19, PCGF2, PCP4L1, PDE11A, PDE9A, PDXK, PDZD4, PDZK1IP1, PEG3, PELI1, PERP, PEX11A, PFKP, PGAP3, PGBD5, PGM1, PGM5, PGR, PHF12, PHF21B, PHGDH, PIEZO2, PIK3C2G, PIP4K2B, PKIA, PKP1, PKP2, PLAAT4, PLB1, PLBD1, PLCG2, PLCH1, PLCL1, PLD1, PLEKHB1, PLEKHD1, PLEKHF2, PLEKHG1, PLEKHG4B, PLEKHG6, PLIN1, PLIN5, PLP1, PLPPR4, PLXNA2, PM20D2, POLN, POTEC, POTEE, POTEI, POTEJ, PPARA, PPARGC1A, PPP1CB, PPP1R14C, PREX1, PRKX, PROB1, PROM1, PROX1, PROX2, PRR15, PRR15L, PRRG1, PRRG3, PRSS12, PRSS16, PRSS23, PRTFDC1, PSAT1, PSMD3, PTCHD1, PTCHD4, PTGER3, PTGFR, PTN, PTPN14, PTPRT, PWWP3B, RAB27B, RAB30, RAB39A, RAB6C, RAB7B, RABEP1, RAD51C, RAPGEF5, RAPGEFL1, RARA, RARRES1, RASAL1, RASD2, RASEF, RASGEF1A, RBM24, RBM38, RBP7, RDH10, REEP1, REEP6, REPS2, RET, RFX8, RGMA, RGS11, RGS22, RHBDL2, RHOB, RHOV, RIBC1, RIC3, RIMS3, RIMS4, RIPK4, RMND1, RNASE1, RND1, RNF182, RNF212, ROPN1B, ROR1, RORB, RPH3AL, RPL19, RPL23, RPP40, RRP1, RSPH1, RSPO3, RSU1, RTN1, S100A1, S100A11, S100A6, SAA1, SAA2, SACK1B, SACK1E, SAMD11, SARM1, SCARA3, SCD, SCGB1D2, SCGB2A2, SCIN, SCN2A, SCN3A, SCN7A, SCNN1A, SCNN1B, SCPEP1, SCUBE1, SCUBE2, SDC1, SDR42E1, SEMA3A, SEMA3B, SEMA3C, SEMA6B, SEMA6D, SEPTIN3, SERPINA1, SERPINA9, SERPINB5, SERPINE2, SETBP1, SEZ6L, SEZ6L2, SFN, SFRP1, SFRP4, SFT2D2, SH3BGRL, SHANK2, SHC4, SHROOM1, SIDT1, SIGLEC6, SLC12A2, SLC15A1, SLC16A1, SLC16A6, SLC18A2, SLC1A2, SLC22A17, SLC25A18, SLC25A37, SLC25A48, SLC26A1, SLC26A2, SLC28A3, SLC2A12, SLC34A2, SLC35F2, SLC39A6, SLC40A1, SLC43A3, SLC44A2, SLC44A3, SLC44A4, SLC45A3, SLC46A1, SLC4A11, SLC4A8, SLC5A1, SLC5A6, SLC60A1, SLC6A11, SLC6A14, SLC6A4, SLC6A9, SLC7A2, SLC7A8, SLC9C1, SLCO4C1, SLITRK5, SLITRK6, SLPI, SMOC1, SMOC2, SNPH, SORBS2, SORD, SOSTDC1, SOWAHA, SOX10, SOX6, SOX9, SPATA20, SPATA24, SPATA31H1, SPATA46, SPDEF, SPEF2, SPIB, SPMIP5, SPTBN4, SPX, SRARP, SRCIN1, SRRM3, SSTR2, ST18, ST3GAL6, ST6GALNAC5, ST8SIA1, ST8SIA6, STAC, STARD10, STARD3, STC2, STEAP3, STK32B, STK38L, STMND1, STON2, STOX2, STRC, STYK1, SULT1A1, SULT1C2, SUSD2, SUSD3, SYAP1, SYBU, SYNM, SYNPO2, SYT1, SYT17, SYT9, SYTL2, SYTL4, SYTL5, TACSTD2, TANK, TBC1D30, TBC1D9, TBX19, TBX3, TCAP, TCEAL1, TCEAL3, TCEAL4, TCF7L1, TCIM, TDRD9, TFF1, TFF3, TGFA, TGFB2, THBS4, THRA, THRSP, THSD4, THSD7B, TINAGL1, TIPE3, TLR1, TLR6, TM4SF1, TMC5, TMCC2, TMEM101, TMEM108, TMEM123, TMEM139, TMEM150C, TMEM158, TMEM200C, TMEM229B, TMEM232, TMEM38A, TMEM97, TMOD1, TMPRSS13, TMPRSS2, TMPRSS3, TMPRSS6, TNFRSF21, TNNT1, TNXB, TOB1, TOX3, TP53BP2, TP53INP1, TPBG, TPO, TPPP3, TPRG1, TPSAB1, TPSB2, TPSG1, TRIM2, TRIM29, TRIM3, TRIM47, TRIM58, TRPM6, TRPV4, TSPAN2, TSPO, TSPYL5, TTC22, TTC23L, TTC39A, TTC39B, TTC6, TTLL4, TTLL9, TTYH1, TUB, TWIST1, UBASH3B, UBE2QL1, UBXN10, UCHL1, UGDH, UGT2B11, UGT2B15, UGT8, ULBP3, UNC13D, UQCRH, VANGL2, VASH2, VAV3, VGLL1, VMA12, VNN2, VSNL1, VSTM2A, WDR72, WIPF2, WIPF3, WNK2, WNK3, WNK4, WNT5B, WT1, WWP1, XBP1, XIRP1, XK, XYLT2, YBX1, ZBTB16, ZBTB42, ZDHHC11, ZFP36, ZG16B, ZIC1, ZIC4, ZMAT4, ZMYND10, ZNF280B, ZNF442, ZNF454, ZNF469, ZNF486, ZNF552, ZNF652, ZNF695, ZNF703, ZNF814, ZNF90, ZNF99, ZSWIM5
Column: 41419_2023_5908_MOESM11_ESM.xlsx-DEGs_HER2_HR_vs_TNBC-Unnamed_1
Caption: upregulated and 410 genes were downregulated in HR+ vs HER2+ (Fig. 2A, and Table **S2**)  Table S2

Genes (1011): A1CF, A2ML1, ABCA12, ABCA13, ABCA9, ABCC8, ABHD2, ABLIM3, ACACB, ACADSB, ACBD7, ACKR2, ACOT4, ACOX2, ACSF2, ACSS3, ACTG2, ADAM20, ADAM21, ADAM33, ADAMTS15, ADAMTS3, ADCY1, ADCY5, ADD2, ADGRB2, ADGRG1, ADGRV1, ADIRF, ADRA2A, ADRB2, ADTRP, AFF3, AGBL4, AGR2, AGR3, AGTR1, AIF1L, AKR1B15, AKR1C3, AKR1E2, AKR7A3, ALDH1A3, ALDH8A1, AMPH, AMZ1, ANK1, ANKRD30A, ANKRD30B, ANO5, ANP32E, ANXA3, ANXA8, ANXA9, APBB2, APOBEC3B, APP, AQP5, AR, ARHGEF4, ARSG, ART3, ASIC3, ASPN, ASTN2, ATL2, ATP11A, ATP13A5, ATP6V1C2, ATP8A2, ATRNL1, B3GNT5, B3GNT7, B4GALT6, BACE2, BAIAP3, BCAM, BCAS1, BCL11A, BCL2, BCL2L14, BEAN1, BEX1, BHLHE40, BLACAT1, BMAL2, BMERB1, BMPR1B, BNC1, BTG3, C14orf132, C1QTNF3, C1QTNF7, C1orf21, C1orf226, C21orf91, C22orf23, C4A, C4B, C5AR2, C5orf46, C8orf34, CA12, CA2, CACHD1, CACNA1D, CACNA1F, CACNA1G, CACNA1H, CACNG4, CACNG8, CADM2, CADPS, CALB2, CAMK2B, CAPN13, CAPN6, CAPN8, CAPN9, CASC3, CBFA2T3, CCDC170, CCDC40, CCDC74A, CCDC74B, CCL18, CCN5, CCNE1, CD109, CD177, CD300E, CD82, CDC123, CDC42EP1, CDC6, CDCA2, CDCA7, CDH13, CDH3, CDK12, CDK18, CDK6, CDKN2A, CDKN2B, CEACAM5, CEACAM6, CECR2, CELF6, CELSR1, CELSR3, CENPW, CES4A, CFAP43, CFAP46, CFAP47, CFAP57, CFAP70, CGAS, CHAD, CHI3L1, CHI3L2, CHODL, CHRD, CHRM3, CHST3, CHST6, CHST9, CIB2, CISD3, CISH, CLCN4, CLDN1, CLDN23, CLDN4, CLDN8, CLEC10A, CLEC3A, CLIC6, CLSTN2, CMAS, CMBL, CNTN3, COBL, COL11A2, COL22A1, COL25A1, COL27A1, COL2A1, COL9A3, COLGALT2, COLQ, CORO6, COX6C, CPA3, CPA4, CPAMD8, CPB1, CPE, CPLX1, CRAT, CRIP1, CRISPLD1, CRYAB, CSTB, CTNND2, CTPS2, CTSV, CTTNBP2, CUEDC1, CWC25, CX3CL1, CXADR, CXCL14, CXCL16, CYB5A, CYB5R2, CYP19A1, CYP21A2, CYP27A1, CYP27C1, CYP2J2, CYP39A1, CYP4B1, CYP4F8, CYP4X1, CYP4Z1, CYP8B1, DACH1, DCDC1, DCHS2, DEGS2, DEMA1, DEPTOR, DGAT2, DHRS2, DIO2, DIPK2A, DLEU7, DLG5, DLGAP1, DNAAF1, DNAAF3, DNAH11, DNAH2, DNAJC12, DNAJC6, DNALI1, DOC2A, DOC2B, DOK7, DPH6, DRC3, DSC2, DSC3, DSG2, DSG3, DSP, DUSP1, DUSP4, EBF4, ECHDC1, ECHDC3, EDARADD, EDN1, EEF1A2, EFCAB11, EFCAB12, EFCAB6, EFCC1, EFNA5, EGFR, EGR1, EGR3, ELAPOR1, ELF5, ELOVL2, EMX1, EN1, ENPP1, EPHA3, EPHB1, EPHB3, EPN3, ERBB2, ERBB4, EREG, ESR1, EVL, EXTL1, F13A1, F7, FABP5, FAM124A, FAM171A1, FAM171B, FAM184A, FAM184B, FAM234B, FAM47E, FAXC, FBN2, FBN3, FBP1, FBXL20, FBXL7, FBXO15, FBXO27, FDCSP, FER1L5, FGB, FGD3, FGFR4, FGG, FIBCD1, FIGN, FOSB, FOXA1, FOXC1, FOXL1, FOXQ1, FRMD4A, FRMPD2, FRMPD3, FRS2, FSCN1, FSIP1, FSTL4, FZD7, FZD8, GABBR2, GABRB2, GABRE, GABRP, GADD45B, GALNT10, GALNT12, GALNT13, GALNT15, GALNT16, GALNT3, GALNT6, GAMT, GATA2, GATA3, GDF15, GFOD1, GFRA1, GHR, GLDN, GLIPR2, GLRA3, GNAI1, GPAT3, GPC3, GPR161, GPR26, GPR37, GPR63, GPRC5A, GPRC5B, GPRIN2, GPX7, GRB7, GREB1, GREB1L, GREM2, GRIK3, GRIN1, GRIN2A, GRIN2B, GRM4, GRM6, GRPR, GSDMB, GSDMC, GSTP1, H1-1, HACD1, HCAR1, HDC, HGD, HID1, HMCN2, HMGA1, HMGCS2, HORMAD1, HOXB2, HOXB3, HOXB4, HOXB5, HOXB6, HOXC4, HOXC5, HOXC6, HOXC8, HOXC9, HOXD3, HOXD8, HOXD9, HPGDS, HPX, HR, HSPA14, HSPA2, HSPB8, HUNK, ID4, IER3, IGDCC3, IGF2BP2, IGF2BP3, IGFBP4, IGFBP5, IGSF1, IL20, IL27RA, IL33R, IL34, IL6ST, IMPA2, INPP4B, INPP5J, INSYN1, IQCJ-SCHIP1, IRF6, IRX5, ITGA6, ITGB4, ITGB8, ITIH6, ITPK1, ITPRID1, IYD, JPH2, JRKL, KANK4, KCNC2, KCNE4, KCNH1, KCNJ11, KCNJ3, KCNK15, KCNK5, KCNK6, KCNMA1, KCNN4, KCNQ4, KCTD14, KDM4B, KHDC1, KHDRBS3, KIAA0825, KIAA1549L, KIF12, KIF9, KIFC3, KIT, KITLG, KLF5, KLHDC7A, KLK5, KLK7, KLRC1, KRT14, KRT16, KRT23, KRT5, KRT6B, KRT7, KRT81, KRTCAP3, L1CAM, L3MBTL4, LAMB3, LAMC2, LAMP3, LANCL2, LARGE1, LARGE2, LASP1, LCN2, LETM2, LGALSL, LGR5, LILRB5, LIN7A, LIPG, LMO3, LMX1B, LONRF2, LPIN1, LPL, LRATD2, LRGUK, LRRC17, LRRC49, LRRC8B, LRRC8C, LRRN4CL, LUZP2, LY6D, LYN, LYNX1, LYPD3, LYPD5, LYPD6, LZTS3, MAGED2, MANSC1, MAP2, MAP3K21, MAPT, MCCC1, MCCC2, MCTP2, MED1, MED24, MEIS3, MELK, MELTF, MET, METTL8, MFGE8, MGAM2, MGAT4C, MGLL, MGST1, MICALL1, MIEN1, MISP, MISP3, MKX, MLPH, MMP17, MMP7, MMRN1, MNMIP1, MOB3B, MOCOS, MORN3, MPP2, MPP7, MPZL2, MROH6, MRPL27, MRPL45, MRPS17, MRPS30, MS4A2, MSI2, MSL1, MSLN, MSX2, MUC15, MUC16, MYB, MYH2, MYLK4, MYO15B, MYRIP, NAGS, NALF1, NAT1, NAV3, NBEA, NBPF4, NBPF6, NCAM2, NCCRP1, NCMAP, NDNF, NDRG2, NECTIN4, NEGR1, NEK10, NEK8, NES, NEUROD2, NFIB, NHERF1, NKAIN1, NKD2, NOS1AP, NOVA1, NPAS2, NPDC1, NPR3, NR1D1, NR2E3, NR2F1, NR4A1, NR4A3, NRCAM, NRK, NRXN3, NTN4, NUDT8, NWD1, NXNL2, NXPH3, OAZ3, OGN, OMD, OPLAH, OR13G1, OR2A7, ORMDL3, OSR2, OVGP1, PADI2, PAK3, PALM, PAN2, PAPSS1, PARM1, PCDH10, PCGF2, PCP4L1, PDE11A, PDE9A, PDXK, PDZD4, PDZK1IP1, PEG3, PELI1, PERP, PEX11A, PFKP, PGAP3, PGBD5, PGM1, PGM5, PGR, PHF12, PHF21B, PHGDH, PIEZO2, PIK3C2G, PIP4K2B, PKIA, PKP1, PKP2, PLAAT4, PLB1, PLBD1, PLCH1, PLCL1, PLD1, PLEKHB1, PLEKHD1, PLEKHF2, PLEKHG1, PLEKHG4B, PLEKHG6, PLIN1, PLIN5, PLP1, PLPPR4, PLXNA2, PM20D2, POLN, POTEC, POTEE, POTEI, POTEJ, PPARA, PPARGC1A, PPP1CB, PPP1R14C, PREX1, PRKX, PROB1, PROM1, PROX1, PROX2, PRR15, PRR15L, PRRG1, PRRG3, PRSS12, PRSS16, PRSS23, PRTFDC1, PSAT1, PSMD3, PTCHD1, PTCHD4, PTGER3, PTGFR, PTN, PTPN14, PTPRT, RAB27B, RAB30, RAB39A, RAB6C, RAB7B, RABEP1, RAD51C, RAPGEF5, RAPGEFL1, RARA, RARRES1, RASAL1, RASD2, RASEF, RBM24, RBM38, RBP7, REEP1, REEP6, REPS2, RET, RFX8, RGMA, RGS11, RGS22, RHBDL2, RHOB, RHOV, RIBC1, RIC3, RIMS3, RIMS4, RIPK4, RMND1, RNASE1, RND1, RNF182, RNF212, ROPN1B, ROR1, RORB, RPH3AL, RPL19, RPL23, RPP40, RRP1, RSPH1, RSPO3, RSU1, RTN1, S100A1, S100A11, S100A6, SAA1, SAA2, SACK1B, SACK1E, SAMD11, SARM1, SCARA3, SCD, SCGB1D2, SCGB2A2, SCIN, SCN2A, SCN3A, SCN7A, SCNN1A, SCNN1B, SCPEP1, SCUBE1, SCUBE2, SDC1, SDR42E1, SEMA3A, SEMA3B, SEMA3C, SEMA6B, SEMA6D, SEPTIN3, SERPINA1, SERPINA9, SERPINB5, SERPINE2, SETBP1, SEZ6L, SEZ6L2, SFN, SFRP1, SFRP4, SFT2D2, SH3BGRL, SHANK2, SHC4, SHROOM1, SIDT1, SIGLEC6, SLC12A2, SLC15A1, SLC16A1, SLC18A2, SLC1A2, SLC22A17, SLC25A18, SLC25A37, SLC25A48, SLC26A1, SLC26A2, SLC28A3, SLC2A12, SLC34A2, SLC35F2, SLC39A6, SLC40A1, SLC43A3, SLC44A2, SLC44A3, SLC44A4, SLC45A3, SLC46A1, SLC4A11, SLC4A8, SLC5A1, SLC5A6, SLC60A1, SLC6A11, SLC6A14, SLC6A9, SLC7A2, SLC7A8, SLC9C1, SLCO4C1, SLITRK5, SLITRK6, SLPI, SMOC1, SMOC2, SNPH, SORBS2, SORD, SOSTDC1, SOWAHA, SOX10, SOX9, SPATA20, SPATA24, SPATA31H1, SPDEF, SPEF2, SPIB, SPMIP5, SPTBN4, SPX, SRARP, SRCIN1, SRRM3, SSTR2, ST18, ST3GAL6, ST6GALNAC5, ST8SIA1, ST8SIA6, STAC, STARD10, STARD3, STEAP3, STK32B, STK38L, STMND1, STON2, STOX2, STRC, STYK1, SULT1A1, SULT1C2, SUSD2, SUSD3, SYAP1, SYBU, SYNM, SYNPO2, SYT1, SYT17, SYT9, SYTL2, SYTL4, SYTL5, TACSTD2, TANK, TBC1D30, TBX19, TBX3, TCAP, TCEAL1, TCEAL3, TCEAL4, TCF7L1, TCIM, TDRD9, TFF1, TFF3, TGFB2, THBS4, THRA, THRSP, THSD4, THSD7B, TINAGL1, TIPE3, TLR1, TLR6, TM4SF1, TMC5, TMCC2, TMEM101, TMEM108, TMEM123, TMEM139, TMEM150C, TMEM158, TMEM200C, TMEM229B, TMEM232, TMEM38A, TMEM97, TMOD1, TMPRSS13, TMPRSS2, TMPRSS3, TMPRSS6, TNFRSF21, TNNT1, TNXB, TOB1, TOX3, TP53BP2, TP53INP1, TPBG, TPO, TPPP3, TPRG1, TPSAB1, TPSB2, TPSG1, TRIM2, TRIM29, TRIM3, TRIM47, TRIM58, TRPM6, TRPV4, TSPAN2, TSPO, TSPYL5, TTC22, TTC23L, TTC39A, TTC39B, TTC6, TTLL4, TTLL9, TTYH1, TUB, TWIST1, UBASH3B, UBE2QL1, UBXN10, UCHL1, UGDH, UGT2B11, UGT2B15, UGT8, ULBP3, UNC13D, UQCRH, VANGL2, VASH2, VAV3, VGLL1, VMA12, VNN2, VSNL1, VSTM2A, WDR72, WIPF2, WIPF3, WNK2, WNK3, WNK4, WNT5B, WT1, WWP1, XBP1, XIRP1, XK, XYLT2, YBX1, ZBTB16, ZBTB42, ZDHHC11, ZFP36, ZG16B, ZIC1, ZIC4, ZMAT4, ZMYND10, ZNF280B, ZNF442, ZNF454, ZNF469, ZNF486, ZNF552, ZNF652, ZNF695, ZNF703, ZNF814, ZNF90, ZNF99, ZSWIM5
Column: 41419_2023_5908_MOESM11_ESM.xlsx-DEGs_HER2_HR_vs_TNBC-Unnamed_4
Caption: upregulated and 410 genes were downregulated in HR+ vs HER2+ (Fig. 2A, and Table **S2**)  Table S2

Genes (279): ABCA10, ABCA8, ABCB5, ACKR2, ACTG2, ADAM33, ADAMDEC1, ADAMTS16, ADCYAP1, ADH1B, ADIPOQ, ADRB1, AK5, ANLN, APOD, AQP7, ARHGAP11A, ASPM, AUNIP, AURKA, B4GALNT2, BIRC5, BLACAT1, BNIPL, BUB1B, C7, CABP4, CACNG8, CAPN6, CAPN8, CBX2, CCDC34, CCDC73, CCDC8, CCL18, CCNA2, CCNE2, CD24, CD36, CD38, CDC25A, CDC25C, CDC6, CDCA2, CDCA7, CDK1, CDKN3, CDO1, CEACAM6, CENPA, CENPE, CENPH, CENPW, CEP126, CEP55, CES1, CHRDL1, CHRNA5, CLIC6, CLSPN, CNTN1, COL14A1, COL17A1, COL4A6, CPLX1, CRISP3, CSMD3, CX3CR1, CXCL10, CXCL11, CYP19A1, CYP4F22, CYP4X1, CYP4Z1, CYP8B1, DCLK1, DEPDC1, DEPDC1B, DLGAP5, DMC1, DNAJC12, DRC11, DSCC1, E2F8, EAF2, EDARADD, EGFR, ELN, EME1, ESCO2, EXO1, FAM111B, FAM131B, FAT2, FBXO5, FCGBP, FCRL5, FGB, FGF10, FREM1, FUT9, FYB2, GABRQ, GAD1, GALNT5, GGH, GINS1, GLDC, GLRA3, GLYATL2, GNAO1, GPR162, GRIA2, GRIA3, GRIA4, GSTM5, GZMB, H1-1, H1-5, H2BC10, H2BC14, H2BC17, H2BC9, H3C12, H3C2, H3C3, H3C7, H3C8, HEPACAM2, HMMR, HOXA5, HTR7, IDO1, IFITM10, IGLL5, IGSF10, IKZF3, IL20, IQCN, IRX1, ITGA10, KCNA2, KCND3, KCNE4, KCNG1, KCNG3, KCNK2, KCNMB2, KCNQ3, KIF14, KIF15, KIF1A, KIF5C, KLHDC7B, KLRD1, KNL1, KRT14, KRT15, KRT17, LAMA2, LAMB3, LAMC2, LAMP5, LAX1, LMNB1, LRFN5, LRP1B, LYVE1, MAB21L4, MAD2L1, MALRD1, MAOA, MCM10, MELK, MMP1, MMP12, MND1, MSI1, MYBL1, MYBL2, MYCN, MYO3B, NCAPG, NDC80, NEFH, NEK10, NETO2, NGFR, NOVA1, NR4A2, NTRK2, NTRK3, NUF2, NUSAP1, OIP5, OR2I1, OSR1, OTX1, PAX7, PBK, PIP, PLA2G2D, PLA2G7, PLCXD3, PLIN1, POLQ, POTEM, PPARGC1A, PPM1E, PRKAA2, PSAT1, PTCH2, PTGS2, PTHLH, PTPRN2, PTPRT, RBM20, RELN, RNF212, RSPH1, RTL1, RUMY1, RUMY2, RYR1, SBSPON, SCN2A, SCN3A, SCN4B, SCUBE2, SEZ6L, SFRP1, SGO1, SKA1, SLAMF7, SLC16A5, SLC1A1, SLC28A3, SLC38A11, SLC5A1, SLC7A14, SLCO5A1, SORBS2, SOX10, SOX11, SPAG17, SPAG6, SPTBN4, STMN1, STUM, SYNM, SYT1, SYT14, TDRD1, TINAGL1, TMEM26, TMPRSS3, TNXB, TOP2A, TPH1, TPX2, TRABD2B, TRIM29, TRIP13, TRMT9B, TRO, TTK, UBD, UBE2C, UBE2T, UBXN10, UGT2B15, XIRP1, ZBTB8B, ZMAT4, ZNF367, ZNF385B, ZNF492, ZNF695, ZNF729
Column: 41419_2023_5908_MOESM15_ESM.xlsx-DEGs_GIII_vs_GI-II-Unnamed_1; 41419_2023_5908_MOESM15_ESM.xlsx-DEGs_GIII_vs_GI-II-Unnamed_4
Caption: expressed genes as function of tumor grade, age, and ethnicity are provided in Table **S6**  Table S6

Genes (69): ACKR2, ADGRF1, ASRGL1, B4GALNT2, BMPR1B, BRINP3, C2CD4A, C6orf141, CASP14, CATSPERB, CDSN, CEACAM5, CLCA2, CLEC3A, CP, CXCL1, CXCL17, CYP19A1, CYP4B1, CYP4F22, EGFR, ERBB2, FGB, FGG, GABRB2, GRB7, HSD17B2, IGF2BP3, ITGB6, ITPRID1, IYD, KCNMB2, KIF5C, KYNU, LANCL2, MYH2, NCCRP1, NKAIN1, NPY1R, NXPH4, OLFM4, PAX6, PAX7, PLA2G2A, PLCXD3, PNMT, POF1B, PTN, RASGRF1, RBM11, ROBO2, RORB, S100A7A, S100A8, S100A9, SFRP4, SHROOM1, SKIDA1, SLC1A6, SLC28A3, SLPI, SOX11, STEAP4, TCAP, TIPE3, TNIP3, TUBB2B, WDR17, WT1
Column: 41419_2023_5908_MOESM15_ESM.xlsx-DEGs_Young_vs_Old-Unnamed_1; 41419_2023_5908_MOESM15_ESM.xlsx-DEGs_Young_vs_Old-Unnamed_4
Caption: expressed genes as function of tumor grade, age, and ethnicity are provided in Table **S6**  Table S6

Genes (97): ABCA13, ABCA4, ACSL6, ACTG2, ADGRL3, AGT, ALPK2, ANK1, ANKRD18A, ASDURF, ATG9B, BEND4, C4orf50, CACNA1H, CACNG8, CALML5, CBLN2, CEACAM5, CHST1, CLEC3A, COL2A1, CR1, CRISPLD1, CTSV, CX3CR1, CYP4Z1, DNAH3, FDCSP, FERMT1, FGF10, GABBR2, GABRQ, GLYATL2, GRIN2B, HECW1, HLA-DRB5, HMGA2, HORMAD1, IGF2BP2, IL12RB2, KCNJ6, KLHL14, KRT6A, KRT6B, LGR5, LOC102724594, LYPD5, MALRD1, MAT1A, MFSD2A, MGAT3, MGAT4C, MKX, MS4A1, MUCL1, NACAD, NCAM1, NIBAN3, NMNAT2, NRXN1, NTRK3, PAX7, PCDH10, PEG3, PPP1R1A, PPP1R1B, PPP4R4, PTHLH, PTPRZ1, RAB3B, RBM20, RNF182, SAA2, SCGB1D2, SCGB2A2, SCN3A, SERPINA1, SERPINA10, SERPINA9, SHC4, SIRPB1, SLC1A2, SLC4A10, SLC6A17, SOX2, SYT14, TPH1, TPSG1, TRIM9, TRPM3, TRPM6, UTS2, XKR4, ZFP57, ZNF280B, ZNF385B, ZNF99
Column: 41419_2023_5908_MOESM15_ESM.xlsx-DEGs_MENA_vs_non-MENA-Unnamed_1; 41419_2023_5908_MOESM15_ESM.xlsx-DEGs_MENA_vs_non-MENA-Unnamed_4
Caption: expressed genes as function of tumor grade, age, and ethnicity are provided in Table **S6**  Table S6

Genes (220): ABAT, ABHD2, ACOT4, ACOX2, ADAM20, ADAM21, ADAMTS15, ADCY9, ADGRV1, ADORA1, ADRA2A, AGR3, AGTR1, ALOX15B, ANKRD29, APBB2, AR, ARHGEF38, ATOSA, BBIP1, BCAS1, BCL2, BEX1, BHLHE40, BMERB1, BTG2, C1orf226, C3orf52, CA12, CABP4, CACNB4, CACNG8, CAMK2B, CAP2, CCDC148, CCDC170, CCDC74A, CCN5, CCND1, CCNG2, CEACAM5, CEACAM6, CENPP, CERS6, CFAP70, CLRN1, CORO6, CPB1, CPEB2, CPLX1, CROT, CTTNBP2, CUEDC1, CYP19A1, DEGS2, DEPTOR, DNAAF1, DOK7, DRC3, DUSP1, DUSP4, EFCAB11, EFCC1, ELOVL2, ELOVL5, EMX1, EPHA3, EPN3, ERBB4, ESR1, ETNK2, F13A1, FBP1, FMN1, FOSB, FUT8, GABRB2, GALNT10, GAMT, GARIN6, GCSAM, GJA1, GLRA3, GP2, GREB1, GREB1L, GRPR, H3C10, HCAR1, HOXB2, HOXC4, HPGDS, ID1, IGFBP4, IL6ST, INSYN1, IRX5, KCNK15, KCNK6, KCNMA1, KCNMB2, KITLG, LAMA3, LETM2, LTO1, LUZP2, LYPD6, LYPD6B, MACIR, MCCC2, MED13L, MEGF10, MEGF9, MISP, MNMIP1, MPV17L, MS4A2, MUC6, MYB, NBPF4, NDNF, NEK5, NKAIN1, NKD2, NOXA1, NPDC1, NPY1R, NR2E3, NRIP3, NRK, NTN4, NUDT4, P4HTM, PABPC5, PALM, PARD6B, PATZ1, PCDH10, PEX11A, PKIB, POLD4, PPP1R3C, PRKAR2B, PRLR, PRR15, PSD3, RAB11FIP1, RAB27B, RAB30, RAB3B, RAI2, RARA, RBM24, REEP6, RERG, RET, RETREG1, RFX8, RGL3, RHOB, RIBC1, RNF43, RORB, RSPH1, SCD, SCGB1D2, SCGB2A2, SEMA3B, SERPINA5, SETBP1, SEZ6L, SFXN2, SH3GLB2, SLC1A2, SLC40A1, SLC4A8, SLC6A4, SMIM14, SORD, STMND1, SULT1A1, SUSD3, SYT13, SYT9, TAPT1, TBC1D9, TCEAL4, TESMIN, TEX9, TFF3, TIPE3, TMC5, TMEM144, TMEM229B, TP53INP1, TRIM3, TRIM58, TTC6, TTLL9, TXNDC16, UBXN10, UGDH, UGT2B11, UGT2B15, VAV3, VMP1, VSTM2A, WNK4, WNT3, WNT7B, XBP1, ZDHHC11, ZNF214, ZNF442, ZNF486, ZNF703, ZNF814, ZNF91, ZNF92, ZNF99
Column: 41419_2023_5908_MOESM18_ESM.xlsx-Sheet0-Unnamed_5
Caption: that have been experimentally validated. Using this approach, we identified 282 miRNA-mRNA interactions (Table **S9**)  Table S9

Genes (218): ABAT, ABHD2, ACOT4, ACOX2, ADAM20, ADAM21, ADAMTS15, ADCY9, ADGRV1, ADORA1, ADRA2A, AGR3, AGTR1, ALOX15B, ANKRD29, APBB2, AR, ARHGEF38, ATOSA, BBIP1, BCAS1, BCL2, BEX1, BHLHE40, BMERB1, BTG2, C1orf226, C3orf52, CA12, CABP4, CACNB4, CACNG8, CAMK2B, CAP2, CCDC148, CCDC170, CCDC74A, CCN5, CCND1, CCNG2, CEACAM5, CEACAM6, CENPP, CERS6, CFAP70, CLRN1, CORO6, CPB1, CPEB2, CPLX1, CROT, CTTNBP2, CUEDC1, CYP19A1, DEGS2, DEPTOR, DNAAF1, DOK7, DRC3, DUSP1, DUSP4, EFCAB11, EFCC1, ELOVL2, ELOVL5, EMX1, EPHA3, EPN3, ERBB4, ESR1, ETNK2, F13A1, FBP1, FMN1, FOSB, FUT8, GABRB2, GALNT10, GAMT, GARIN6, GCSAM, GJA1, GLRA3, GP2, GREB1, GREB1L, GRPR, H3C10, HCAR1, HOXB2, HOXC4, HPGDS, IGFBP4, IL6ST, INSYN1, IRX5, KCNK15, KCNK6, KCNMA1, KCNMB2, KITLG, LAMA3, LETM2, LTO1, LUZP2, LYPD6, LYPD6B, MACIR, MCCC2, MED13L, MEGF10, MEGF9, MISP, MNMIP1, MPV17L, MS4A2, MUC6, MYB, NDNF, NEK5, NKAIN1, NKD2, NOXA1, NPDC1, NPY1R, NR2E3, NRIP3, NRK, NTN4, NUDT4, P4HTM, PABPC5, PALM, PARD6B, PATZ1, PCDH10, PEX11A, PKIB, POLD4, PPP1R3C, PRKAR2B, PRLR, PRR15, PSD3, RAB11FIP1, RAB27B, RAB30, RAB3B, RAI2, RARA, RBM24, REEP6, RERG, RET, RETREG1, RFX8, RGL3, RHOB, RIBC1, RNF43, RORB, RSPH1, SCD, SCGB1D2, SCGB2A2, SEMA3B, SERPINA5, SETBP1, SEZ6L, SFXN2, SH3GLB2, SLC1A2, SLC40A1, SLC4A8, SLC6A4, SMIM14, SORD, STMND1, SULT1A1, SUSD3, SYT13, SYT9, TAPT1, TBC1D9, TCEAL4, TESMIN, TEX9, TFF3, TIPE3, TMC5, TMEM144, TMEM229B, TP53INP1, TRIM3, TRIM58, TTC6, TTLL9, TXNDC16, UBXN10, UGDH, UGT2B11, UGT2B15, VAV3, VMP1, VSTM2A, WNK4, WNT3, WNT7B, XBP1, ZDHHC11, ZNF214, ZNF442, ZNF486, ZNF703, ZNF814, ZNF91, ZNF92, ZNF99
Column: 41419_2023_5908_MOESM18_ESM.xlsx-Sheet0-Unnamed_6
Caption: that have been experimentally validated. Using this approach, we identified 282 miRNA-mRNA interactions (Table **S9**)  Table S9

Genes (217): ABCC3, ABCF2, AFMID, ALDH8A1, ALG13, ANKS1A, ANPEP, ARID5A, ARL6IP6, ARMCX2, ARMCX4, ARMH3, ASMTL, ATP6V0E2, BABAM2, BACC1, BMP8B, BMS1, BPHL, BTAF1, BTBD6, CA8, CACNB2, CACNB3, CAMTA1, CAPN13, CASP2, CCDC93, CDC16, CDC42EP2, CDSN, CHST9, CISD3, CISH, CLIP4, COL28A1, COL7A1, CSKMT, CYP4X1, DCAF1, DDX39B, DHX57, DIXDC1, DNMT1, DTX4, EDRF1, EEF1A1, EFCAB11, EHMT2, EIF2B5, ENTPD7, ENTREP1, ERV3-1, ERVV-1, EXOSC1, EXPH5, EZR, F2RL1, FAM184B, FAM221A, FAR2, FBXL13, FCGBP, FIG4, FOCAD, FRAT2, FZD3, GABBR1, GANC, GPD2, GPR132, GSTO2, GSTT2B, GTF2H4, GTPBP10, HEATR4, HEATR5B, HIF1AN, HPS1, IER3, IFRD2, IMPG1, IRGQ, KCNJ14, KIAA0586, KRT5, LIMS2, LRP4, MAK, MAP3K12, MAP3K6, MAP3K8, MAP7, MARCHF7, MARK3, MCMBP, MCOLN1, MDN1, MEST, MXI1, MYO6, NAV1, NAV2, NBEAL1, NCAPD3, NDUFA11, NEK9, NFRKB, NIPSNAP1, NPIPB11, NT5DC1, OGT, OSBPL1A, P2RX4, PAN3, PBX2, PDCD11, PDLIM1, PHKG1, PIK3R2, PLEKHA1, PON2, PPIE, PPP2R1B, PPP4R1, PRH2, PRR4, PVRIG, PWWP2B, QARS1, RAB34, RAB36, RCBTB1, RGPD5, RPL17, RPL23, RPL31, RPP30, RPS16, RWDD2A, SACK1E, SBK1, SCARB1, SDR16C5, SEC23IP, SEC31B, SELENOH, SEMA4B, SESN1, SETD4, SF3B1, SHPRH, SKIC2, SLC18B1, SLC2A14, SLC34A2, SLC35F6, SLC37A4, SLC5A9, SMARCC1, SMOC1, SND1, SPDYE9, SRBD1, SRSF11, STAC2, STRA6, SUFU, SULT1A3, SUMO4, TACC2, TAS2R3, TBC1D3C, TBC1D4, TBC1D8, THADA, THOC1, THOC2, TIMM23B, TMEM135, TNFRSF10B, TNFSF15, TNS4, TRIM27, TRIM39, TRMO, TRMT11, TSPAN11, TSTD2, TTC12, TTC17, TTC39A, TTF2, TYW1, UBE4A, UQCC2, UTP6, VPS50, VWA2, WDR35, WDR6, WNK3, XPNPEP1, ZFAT, ZKSCAN1, ZMYM3, ZNF135, ZNF248, ZNF254, ZNF43, ZNF44, ZNF518A, ZNF571, ZNF589, ZNF610, ZNF726, ZNF98
Column: 41419_2023_5908_MOESM24_ESM.xlsx-Sig_Better_Prog-Tables_S15_Multivariate_Cox_regression_relapse_free_survival_analysis_based_on_mRNA_expression
Caption: 176 genes associated with worse prognosis and 218 genes associated with better prognosis (Table **S15**)  Table S15

Genes (174): AAMDC, ADAMTS18, ADCY9, AGAP2, ANAPC10, APC, ARLN, ARPIN-AP3S2, ATF5, ATMIN, ATP5PD, ATP5PF, ATP6V1E1, BPNT2, CACNA1I, CALCOCO2, CARD16, CARMIL2, CCL8, CD27, CD36, CD86, CDC27, CDIN1, CDKN2C, CECR2, COA4, DDIT3, DDRGK1, DIPK1A, DKK2, DMRTA1, DOK2, DSTN, DYNLRB1, E2F7, EHD4, EMC4, EMC7, FABP4, FAM222A, FANCC, FBRS, FLT1, FNDC10, GAB1, GATA2, GCH1, GINS1, GOLGA8O, GOLIM4, GP6, GPR37L1, GPR65, GRPEL1, GRSF1, GZMA, HAUS2, HELZ2, HNRNPA1L2, HS3ST3A1, HSBP1, HSPA4L, IFI44L, IFIT1, IGFBP3, IL4I1, INO80C, IRF2, JAZF1, KIAA1191, LOC127814297, LRIF1, LRMDA, LRRC3, LRRIQ3, LSG1, LUZP2, LY96, MBNL2, MGST2, MOB1B, MPC2, MRPL1, MRPS18A, MUC19, NAA20, NCOA3, NCOA6, NDUFAF2, NPAS3, NR3C1, ONECUT2, OPRD1, OSER1, OSTF1, PANK2, PBX3, PCDHB12, PCLAF, PDP2, PFDN1, PGBD5, PHAX, PIGC, PITPNA, PPP1R3D, PTGES, RAB22A, RAB6A, RAB9B, RAP1B, REXO4, RFX7, RIMKLA, RNASEH2A, RNF14, RNF146, RNF187, RORB, RPL26L1, RWDD3, SEC24B, SEC31A, SEMA3A, SETD6, SIRPB1, SLAIN2, SLC35G2, SMARCAD1, SMG7, SNRNP25, SNRPB2, SNRPD3, SOCS2, SRFBP1, SRGN, SRP14, SRXN1, STAP1, STARD10, STX18, SULT1C4, SUMO3, SUN2, SVBP, TBC1D10C, TBCA, TBK1, TDRD7, TERF2IP, TM2D2, TMCC3, TMEM230, TMEM64, TNFSF13B, TRIM21, TSG101, TSLIG1, TSLIG3B, TXNDC15, UAP1, UBE2L6, UBE2S, UBXN2A, VNN2, WDR53, ZBTB49, ZNF264, ZNF268, ZNF747, ZNF766, ZNRF1, ZSCAN22
Column: 41419_2023_5908_MOESM24_ESM.xlsx-Sig_Worse_Prog-Gene_ID
Caption: 176 genes associated with worse prognosis and 218 genes associated with better prognosis (Table **S15**)  Table S15

Paper: PMC10338679 (part 8 of 9)
